Paper: PMC5709812
Source: Rummagene, which extracts columns of genes from supplementary tables. Genes are given as human symbols even where the study used another organism, and not in the table's order.

Column: v1.xml-Table_2-Gene
Genes (16): RET MAP2K1 PTEN SMAD4 BRAF RB1 KIT KDR FBXW7 CTNNB1 FGFR2 ATM NRAS CDKN2A KRAS TP53
